Gene lists read by software from the paper's tables and supplementary files (Rummagene). Names were converted to human gene symbols, whatever the organism studied; row order is not kept.

Genes (7): EPO FGF13 PINK1 FOXO1 TIPE1 OPTN BNIP3
Column: fphar-15-1360179.nxml-TABLE_1-Upstream_gene_proteins

Paper: PMC11128677
